Paper: PMC12357864 (part 2 of 4)
Gene lists read by software from the paper's tables and supplementary files (Rummagene). Names were converted to human gene symbols, whatever the organism studied; row order is not kept.

Column: 41467_2025_63075_MOESM12_ESM.xlsx-C_EVGpro_EV_PRO_dDIA-Genes
Genes (1629): A4GALT AACS AAGAB AARS1 AARSD1 ABCF3 ABHD12 ABHD14A ABHD14B ABLIM1 ABLIM3 ABRACL ABRAXAS2 ACAA1 ACAT2 ACE ACE2 ACIN1 ACLY ACO1 ACP1 ACP2 ACP3 ACP5 ACR ACRBP ACSL1 ACSS2 ACTA2 ACTB ACTBL2 ACTG1 ACTN1 ACTN4 ACTR1A ACTR1B ACTR2 ACTR3 ACY1 ADAM10 ADAM15 ADAM28 ADAM7 ADAM9 ADAMTS1 ADAMTS15 ADAMTS5 ADAMTSL1 ADGRG1 ADGRG6 ADH5 ADPGK ADRM1 ADSS2 AEBP1 AGL AGPAT1 AGR2 AGRN AGT AHCY AHCYL1 AHSA1 AHSG AIMP1 AIMP2 AK1 AKAP3 AKAP4 AKR1A1 AKR1B1 AKR1B10 AKR7A2 ALAD ALB ALDH16A1 ALDH1A1 ALDH1A2 ALDH1A3 ALDH7A1 ALDH9A1 ALDOA ALMS1 ALOX15B ALYREF AMBP ANG ANGPT1 ANGPTL4 ANOS1 ANP32A ANP32B ANPEP ANTXR1 ANXA1 ANXA11 ANXA13 ANXA2 ANXA3 ANXA4 ANXA5 ANXA6 ANXA8 AOC1 AOX1 AP1G1 AP1M1 AP1M2 AP1S1 AP2A1 AP2A2 AP2B1 AP2M1 AP3D1 AP3M1 APEH APIP APLP2 APMAP APOA1 APOA2 APOA4 APOBEC3C APOBEC3G APOC3 APOD APOE APP APPL1 APRT ARCN1 ARF3 ARF4 ARF5 ARF6 ARHGDIA ARHGEF37 ARHGEF7 ARIH1 ARL3 ARL8A ARPC1A ARPC1B ARPC3 ARPC4 ARRDC1 ARSA ARSK ASAH1 ASL ASPH ASPSCR1 ASRGL1 ASS1 ATAD1 ATG3 ATG4B ATIC ATOX1 ATP11B ATP5F1B ATP6AP1 ATP6AP2 ATP6V1A ATP6V1B2 ATP6V1C1 ATP6V1D ATP6V1E1 ATP6V1E2 ATP9A AXL AZGP1 AZU1 B2M B3GALT6 B3GAT3 B3GNT2 B3GNT3 B3GNT9 B4GALT1 B4GALT3 B4GALT4 B4GAT1 BABAM2 BAG5 BAG6 BAIAP2 BANF1 BBS12 BCAM BCAN BGN BKGD BLVRA BLVRB BMP1 BMP7 BMP8B BNC2 BPNT2 BRK1 BSPH1 BTD BTF3L4 BZW2 C1GALT1 C1GALT1C1 C1QTNF1 C1R C1RL C1S C1orf56 C3 C4B C7orf25 C9 CA11 CA12 CA14 CA2 CA4 CA6 CAB39L CACNA2D1 CACNG6 CACYBP CALM1 CALR CALU CAMK2D CAMK2G CAMP CAND1 CANT1 CANX CAP1 CAPG CAPN1 CAPN2 CAPNS1 CAPS CAPZA1 CAPZA2 CAPZB CARHSP1 CARS1 CASP6 CBR1 CCAR1 CCDC112 CCDC6 CCDC80 CCN1 CCN3 CCN5 CCT2 CCT3 CCT4 CCT5 CCT6A CCT6B CCT7 CCT8 CD14 CD177 CD274 CD2AP CD38 CD59 CD63 CD74 CD81 CD82 CD9 CDC37 CDC42 CDCA2 CDH1 CDH22 CDKL5 CERT1 CES5A CFB CFD CFL1 CHGB CHID1 CHORDC1 CHPF CHST11 CHST12 CHST14 CHTF8 CIAO2A CILP2 CKAP4 CKB CLHC1 CLIC1 CLIC4 CLN5 CLSTN1 CLSTN3 CLTA CLTC CLU CMPK1 CNBP CNDP2 CNP CNTN3 COASY COL18A1 COL4A1 COL4A2 COL4A5 COL4A6 COL6A1 COL6A2 COL8A1 COL9A2 COMP COMT COPA COPB1 COPB2 COPE COPG1 COPS2 COPS4 COPS6 COPS8 CORO1B CP CPAMD8 CPB2 CPD CPE CPM CPNE1 CPNE3 CPQ CPVL CPXM2 CPZ CRABP2 CRIM1 CRIP1 CRISP1 CRISP3 CRISPLD2 CRMP1 CROCC CRTAC1 CRTAP CRYAB CRYL1 CRYM CRYZ CSE1L CSF1 CSNK2A1 CSNK2A2 CSNK2B CST3 CST4 CSTB CTBS CTH CTNNA1 CTNNB1 CTPS1 CTPS2 CTSA CTSB CTSC CTSD CTSF CTSH CTSL CTSO CTSS CTSZ CTTN CUL1 CUL2 CUL3 CUL5 CUTA CWH43 CXCL13 CYB5R1 CYB5R2 CYB5R3 CZIB DAG1 DAZAP1 DBNL DCD DCDC2 DCN DCTN1 DCTN2 DCXR DDAH1 DDB1 DDOST DDRGK1 DDT DDX1 DDX23 DDX3X DDX5 DDX6 DECR1 DEFA1 DEFB105A DEFB129 DEFB131A DEFB132 DERA DHFR2 DHX9 DIABLO DIPK2A DKK3 DNAH12 DNAJA1 DNAJA2 DNAJA4 DNAJB1 DNAJB11 DNAJB9 DNAJC10 DNAJC3 DNASE1L1 DNASE1L3 DNM2 DNPEP DOP1B DPP3 DPP4 DPP7 DRAP1 DSTN DYNC1H1 DYNC1I2 DYNLL2 DYNLRB1 DYNLT1 DYNLT3 ECH1 ECM1 ECPAS EDA EDDM3A EDDM3B EEF1A1 EEF1A2 EEF1B2 EEF1D EEF1E1 EEF1G EEF2 EFEMP1 EFEMP2 EFNA1 EFNA4 EFTUD2 EGF EHD1 EHD4 EIF1AX EIF2B2 EIF2S1 EIF2S2 EIF2S3 EIF3A EIF3B EIF3CL EIF3E EIF3F EIF3H EIF3I EIF3J EIF3K EIF3L EIF3M EIF4A1 EIF4A2 EIF4E EIF4G2 EIF5 EIF5A EIF5B EIF6 ELOB ELOC ELSPBP1 EMC10 EMC7 EML2 ENG ENO1 ENOPH1 ENPP1 ENPP3 ENPP4 ENPP5 ENTHD1 ENTPD5 ENTPD6 EPHX2 EPRS1 EPS8L2 ERAP1 ERLEC1 ERO1A ERP29 ERP44 ERV3-1 ESD ETF1 EWSR1 EXT1 EXTL2 EZR F11R F2 F9 FABP5 FAH FAM114A2 FAM177A1 FAM20C FAM3B FAM3C FAM3D FARSA FARSB FASN FAT1 FAT2 FAT3 FAT4 FBLN1 FBLN2 FBLN7 FBP1 FBXO2 FCGBP FCGRT FCRLB FDPS FGA FH FKBP11 FKBP1B FKBP4 FLII FLNB FMOD FN1 FNBP1L FNTA FREM1 FRMD7 FST FSTL1 FTH1 FTL FUCA1 FUCA2 FURIN FUT2 FUT3 FUT6 FUT8 FXR1 FZD1 G6PD GAA GALC GALK2 GALM GALNS GALNT12 GALNT18 GALNT2 GAMT GANAB GAPDH GAPDHS GAS1 GAS6 GASK1B GBA1 GC GCC2 GCLM GDF11 GDF15 GDI1 GDI2 GET3 GFPT1 GFRA2 GFUS GGH GGT1 GLA GLB1 GLB1L GLCE GLG1 GLO1 GLOD4 GLRX GLRX3 GLT8D1 GLUL GMDS GMFB GMPPA GMPPB GMPR GMPR2 GNB1 GNB2 GNG12 GNL1 GNMT GNPNAT1 GNPTG GORASP2 GP2 GPC1 GPC3 GPC4 GPC6 GPD1L GPHN GPRC5B GPRC5C GPS1 GPX3 GPX4 GREM1 GREM2 GRHPR GRK2 GRN GSN GSPT1 GSPT2 GSR GSTK1 GSTM1 GSTM2 GSTM3 GSTM4 GSTO1 GSTP1 GSTT1 GSTT2 GTPBP1 GUSB GYG1 H2AC4 H2AX H2AZ1 H2BC1 H2BC12 H3C1 H4C1 H6PD HAGH HARS1 HBA1 HBB HDDC2 HDLBP HEBP2 HEXA HEXB HGD HHIPL2 HINT1 HK1 HLA-C HMGB2 HMGCS1 HNRNPCL2 HNRNPK HNRNPU HOMER2 HPRT1 HRG HS3ST5 HS6ST1 HSD17B4 HSP90AA1 HSP90AB1 HSP90B1 HSPA13 HSPA1A HSPA1L HSPA2 HSPA4 HSPA4L HSPA5 HSPA8 HSPB1 HSPBP1 HSPG2 HSPH1 HTRA1 HTRA4 HYI HYOU1 IAH1 IARS1 ICE1 IDE IDH1 IDS IDUA IFI30 IFITM1 IFT25 IFT27 IFT43 IFT56 IGF2R IGFALS IGFBP2 IGFBP4 IGFBP5 IGFBP7 IGL IGLL5 IL20 IL33R IL4I1 IL6ST ILF2 ILF3 IMPA1 IMPDH2 INHBB INPP1 INTS1 IPO4 IPO5 IPO7 IQGAP1 IQGAP2 IRF6 ISLR ISOC1 ISYNA1 ITFG1 ITIH2 ITIH4 ITIH5 ITLN1 ITM2B ITPA IZUMO4 JCHAIN JMJD7 KARS1 KCNQ1 KCP KHDRBS1 KIAA0319L KIF13B KIF5B KIF5C KLK11 KLK2 KLK3 KMT2C KNG1 KPNA2 KPNA4 KPNA5 KPNB1 KRT1 KRT10 KRT15 KRT18 KRT19 KRT2 KRT5 KRT8 KRT9 LAMA3 LAMA5 LAMB2 LAMC1 LAMP1 LAMP2 LAMTOR3 LAP3 LARGE1 LARGE2 LARS1 LBP LCN15 LCN2 LCP1 LDHA LDHB LDHC LDLR LDOC1 LEFTY1 LELP1 LGALS1 LGALS3BP LGI2 LGMN LIPA LIPG LIPH LIPI LMAN1 LMAN2 LMLN LPAR1 LPCAT2 LPL LRCOL1 LRG1 LRP1 LRPAP1 LRRC26 LRRC37A2 LRRC37B LRRC47 LRRC57 LSM5 LSR LTBP1 LTBP3 LTBP4 LTF LXN LYPLA1 LYPLA2 LZTFL1 MACF1 MAMDC2 MAN1A1 MAN1A2 MAN1B1 MAN2A1 MAN2B1 MAN2B2 MAN2C1 MANBA MAP2K2 MAPK1 MAPK13 MAPK15 MAPRE1 MAT1A MAT2B MATN2 MATN3 MATN4 MBTPS1 MCFD2 MCTS1 MDH1 MDH2 MDK ME1 MESD METAP2 METRN METRNL METTL9 MGAM MGAT1 MIA3 MIF MINPP1 MLEC MLPH MME MMP15 MMP2 MMP7 MOB1B MOGS MPI MPST MRI1 MSLN MSMB MTAP MTHFD1 MTPN MTURN MUC2 MUC6 MVD MVK MVP MXRA5 MYDGF MYG1 MYH10 MYH14 MYH9 MYL1 MYL12B MYL6 MYO18A MYO6 MYT1L NAA50 NAAA NACA NAGA NAGK NAGLU NAMPT NANS NAP1L1 NAP1L4 NAPA NAPRT NARS1 NAXD NAXE NBL1 NCCRP1 NCKAP1 NDRG1 NDRG2 NDRG3 NDST1 NECTIN2 NEO1 NEU1 NHERF1 NIBAN2 NID1 NID2 NIF3L1 NIPAL2 NIT1 NIT2 NME1 NME3 NOL3 NOMO3 NOP56 NOTCH1 NPC2 NPEPPS NPM1 NPNT NPR3 NPTX2 NRAS NRBP1 NRDC NRP1 NRXN3 NSD2 NSF NT5C NT5C2 NTN4 NUCB1 NUCB2 NUCLEOLIN NUDC NUDT16 NUDT2 NUDT5 NUDT9 NUP210 NUTF2 OAF OGFOD3 OLA1 OLFML3 ORM2 OS9 OSBP OSTF1 OTUB1 OTUB2 OVCH2 OXR1 OXSR1 P3H1 P3H4 P4HB PA2G4 PABPC1 PABPC4 PACSIN2 PAEP PAFAH1B1 PAFAH1B2 PAFAH1B3 PAICS PAIP1 PAK2 PAM PAPPA PAPPA2 PARK7 PATE1 PATE2 PATE4 PBDC1 PBXIP1 PCBD1 PCBP1 PCBP2 PCDH1 PCDH7 PCDHGB5 PCMT1 PCOLCE PCYOX1 PCYT2 PDCD10 PDCD4 PDCD6 PDCD6IP PDF PDGFA PDGFC PDGFD PDIA3 PDIA4 PDIA5 PDIA6 PDXK PEA15 PEBP1 PEBP4 PFAS PFDN2 PFKL PFKM PFKP PFN1 PFN2 PGAM1 PGC PGD PGK1 PGK2 PGLS PGLYRP2 PGM1 PGM3 PGP PGRMC1 PHB2 PHGDH PHPT1 PI15 PIGR PIP PIP4K2C PITHD1 PIWIL1 PKM PLA1A PLA2G15 PLA2G2A PLA2G3 PLA2G4A PLA2G7 PLAT PLBD1 PLBD2 PLCD1 PLD3 PLG PLOD1 PLOD2 PLOD3 PLPBP PLS3 PLTP PLXNA4 PM20D2 PMM2 PNPO PODXL POFUT2 POMGNT1 PON1 PON2 PON3 POTEI PPA1 PPIA PPIB PPIC PPM1A PPM1H PPM1L PPME1 PPP1CA PPP1CB PPP1CC PPP1R7 PPP2CA PPP2CB PPP2R1A PPP2R5D PPP3CA PPP3R1 PPT1 PPT2 PRADC1 PRCP PRDM16 PRDX1 PRDX2 PRDX4 PRDX5 PRDX6 PRELP PRKACA PRKAR2A PRKCSH PRKDC PRLR PRMT5 PROM1 PRPS1 PRPS2 PRPSAP1 PRPSAP2 PRSS1 PRSS22 PRSS8 PSAP PSCA PSMA1 PSMA3 PSMA4 PSMA5 PSMA6 PSMA7 PSMB1 PSMB3 PSMB4 PSMC1 PSMC2 PSMC3 PSMC5 PSMC6 PSMD1 PSMD10 PSMD11 PSMD13 PSMD14 PSMD2 PSMD4 PSMD5 PSMD6 PSMD7 PSMD9 PSME1 PSME2 PSME4 PSMF1 PTGDS PTGES3 PTGR1 PTGR2 PTGS2 PTN PTPRF PTPRK PTPRM PTPRS PURA PVR PWP1 PXDC1 PXDN PXYLP1 PYGB PYGL QPCT QPRT QSOX1 RAB10 RAB11A RAB14 RAB18 RAB1B RAB27A RAB27B RAB2A RAB3A RAB3D RAB4A RAB4B RAB5A RAB5B RAB5C RAB6A RAB7A RABGGTA RAC1 RACK1 RAE1 RALB RALBP1 RAN RANBP6 RAP1A RARRES1 RARS1 RBBP9 RBP1 RBP4 RCN1 RCN2 REG3G RFNG RHBDF1 RHOA RHOC RMDN3 RNASE1 RNASE13 RNASE4 RNASET2 RNF213 RNH1 RNPEP RO60 ROPN1 ROPN1B RP2 RPL10 RPL10A RPL11 RPL12 RPL14 RPL15 RPL17 RPL18 RPL22 RPL23 RPL23A RPL29 RPL3 RPL30 RPL31 RPL5 RPL6 RPL7 RPL7A RPL9 RPLP0 RPLP1 RPLP2 RPN1 RPN2 RPS10 RPS11 RPS12 RPS13 RPS14 RPS15A RPS16 RPS17 RPS18 RPS2 RPS20 RPS23 RPS25 RPS26 RPS27 RPS27L RPS28 RPS29 RPS3 RPS3A RPS4X RPS5 RPS6 RPS6KA3 RPS7 RPS8 RPS9 RPSA RRBP1 RSPH6A RTCB RTN4RL1 RTRAF RUVBL1 RUVBL2 S100A10 S100A11 S100A8 S100A9 SAR1A SBDS SBSPON SCFD1 SCPEP1 SCRN1 SCRN2 SCUBE2 SDC1 SDC2 SDC4 SDCBP SDF2L1 SDF4 SDSL SEC13 SEC24C SEC31A SELENBP1 SELENOF SELENOM SELENON SELENOP SEMA3B SEMA3C SEMA3F SEMA7A SEMG1 SEMG2 SEPTIN2 SEPTIN6 SEPTIN7 SERPINA1 SERPINA3 SERPINA4 SERPINA5 SERPINB5 SERPINB6 SERPINC1 SERPINF2 SERPING1 SERPINI1 SET SF3B3 SFN SFPQ SFRP1 SFRP5 SFTPA2 SH3BGRL3 SHMT1 SIAE SIL1 SKP1 SLC13A2 SLC15A2 SLC39A10 SLC3A2 SLC44A4 SLFN12L SLIT1 SLIT2 SLITRK4 SLPI SMIM22 SMOC1 SMOC2 SMPD1 SMPDL3A SMPDL3B SMS SNAPIN SND1 SNF8 SNRNP200 SNRPB SNRPD1 SNRPD3 SNRPE SNX2 SNX9 SOD1 SOD3 SORD SORL1 SORT1 SOSTDC1 SPACA1 SPACA9 SPAG11B SPARC SPARCL1 SPATA18 SPCS3 SPESP1 SPINK13 SPINK2 SPINT3 SPOCK1 SPOCK3 SPON2 SPR SPRING1 SPTAN1 SPTBN1 SRGN SRM SRP9 SRPK1 SRPRA SRSF1 SRSF3 SSNA1 SSR4 ST13 ST14 ST3GAL1 ST6GALNAC4 ST6GALNAC6 STAT1 STAT3 STAU1 STIP1 STK26 STK39 STK4 STRAP STXBP2 SUCO SUGT1 SULT1A1 SULT2A1 SULT2B1 SUMF2 SUMO3 SUOX SYNCRIP SYNE1 SYT7 SYTL1 TAF15 TAGLN2 TALDO1 TAOK3 TARS1 TBC1D17 TC2N TCN2 TCP1 TDRD3 TEX101 TEX264 TFF1 TFF3 TFPI2 TGFB1 TGFBR3 THBS1 THBS2 THBS3 THBS4 THOC2 THOP1 THSD4 THTPA THUMPD3 TIMP1 TIMP2 TIMP3 TINAGL1 TIPRL TJP2 TKFC TKTL1 TKTL2 TLN1 TLN2 TLR2 TM9SF2 TMED10 TMED2 TMED3 TMED4 TMED5 TMED7 TMEFF2 TMEM132A TMEM59 TMEM81 TMPPE TMPRSS2 TMX3 TNFSF10 TNFSF13 TOLLIP TOM1 TOMM34 TOP2A TOR1A TOR1AIP1 TOR1AIP2 TOR1B TOR2A TPD52 TPI1 TPM1 TPM4 TPP1 TPP2 TPST2 TPT1 TRAPPC4 TRIM42 TSG101 TSLIG1 TSLIG3A TSN TSPAN9 TTC13 TTC17 TTLL12 TTR TUBA1A TUBA1C TUBA4A TUBB2A TUBB4B TUFM TWF1 TWSG1 TXN TXNDC15 TXNDC16 TXNDC17 TXNDC5 TXNL1 U2AF2 UAP1 UBA1 UBA5 UBB UBE2D3 UBE2H UBE2L3 UBE2M UBE2N UBE2O UBE2R2 UBE2V1 UBE2Z UCHL3 UFD1 UFSP2 UGDH UGGT1 UGGT2 UGP2 UQCRH USO1 USP14 USP4 USP5 UXS1 VAPB VARS1 VASP VAT1 VCP VEGFA VEGFB VIM VMO1 VPS13A VPS25 VPS26A VPS35 VPS4B VSIG10L VSTM2L VTN VWA1 VWA5A WARS1 WASHC1 WDR1 WFDC2 WFDC8 WFDC9 WIF1 WNT5A XPNPEP1 XPO7 XRCC1 XRCC6 XYLT1 XYLT2 YARS1 YWHAB YWHAE YWHAG YWHAH YWHAQ YWHAZ ZG16B ZNF428 ZNF496 ZNF776 ZNF799 ZNF91 ZNG1F ZPBP ZPBP2 ZPR1

Column: 41467_2025_63075_MOESM12_ESM.xlsx-D_EVGpro_EV_PRO_libDIA-Genes
Genes (1967): A2M A4GALT AACS AAGAB AAMDC AARS1 AARSD1 ABCF3 ABCG2 ABHD12 ABHD14A ABHD14B ABI1 ABLIM1 ABLIM3 ABRACL ABRAXAS2 ACAA1 ACAT1 ACAT2 ACE ACE2 ACIN1 ACLY ACO1 ACO2 ACOT7 ACP1 ACP2 ACP3 ACP5 ACP6 ACR ACRBP ACRV1 ACSL1 ACSS2 ACTA2 ACTB ACTBL2 ACTG1 ACTN1 ACTN4 ACTR1A ACTR1B ACTR2 ACTR3 ACY1 ADAM10 ADAM15 ADAM17 ADAM28 ADAM7 ADAM9 ADAMTS1 ADAMTS5 ADAMTSL1 ADAMTSL2 ADGRG1 ADGRG2 ADGRG6 ADH5 ADI1 ADPGK ADRM1 ADSS2 AEBP1 AFAP1L2 AFDN AGL AGPAT1 AGR2 AGRN AGT AHCY AHCYL1 AHSA1 AHSG AIMP1 AIMP2 AK1 AKAP3 AKAP4 AKR1A1 AKR1B1 AKR1B10 AKR7A2 ALAD ALB ALDH16A1 ALDH1A1 ALDH1A2 ALDH1A3 ALDH1L1 ALDH7A1 ALDH9A1 ALDOA ALOX15B AMBP AMPD1 ANG ANGPT1 ANGPTL4 ANKFY1 ANKRD28 ANOS1 ANP32A ANP32B ANPEP ANTXR1 ANXA1 ANXA11 ANXA13 ANXA2 ANXA3 ANXA4 ANXA5 ANXA6 AOC1 AOX1 AP1G1 AP1M1 AP1M2 AP1S1 AP2A1 AP2A2 AP2B1 AP2M1 AP2S1 AP3B1 AP3D1 AP3M1 APCS APEH APLP2 APMAP APOA1 APOA2 APOA4 APOBEC3C APOBEC3G APOC3 APOD APOE APP APPL2 APRT ARCN1 ARF3 ARF4 ARF5 ARF6 ARFIP1 ARHGDIA ARHGEF26 ARHGEF37 ARL1 ARL3 ARPC1B ARPC2 ARPC3 ARPC4 ARPC5L ARRDC1 ARSA ARSK ASAH1 ASL ASPH ASRGL1 ASS1 ATAD1 ATG3 ATG4B ATIC ATOX1 ATP5F1A ATP5F1B ATP6AP1 ATP6AP2 ATP6V0D1 ATP6V1A ATP6V1B2 ATP6V1D ATP6V1E1 ATP6V1G1 ATP6V1H ATP9A AXL AZGP1 AZU1 B2M B3GALT6 B3GAT3 B3GNT2 B3GNT3 B3GNT9 B4GALT1 B4GALT3 B4GALT4 B4GAT1 BABAM1 BABAM2 BAG5 BAG6 BAIAP2 BANF1 BCAM BCAN BDH2 BDNF BGN BIN3 BKGD BLVRA BLVRB BMP1 BMP7 BMP8B BPNT1 BPNT2 BRCC3 BRK1 BSPH1 BTD BTF3 BTF3L4 BZW1 C1GALT1 C1GALT1C1 C1QTNF1 C1QTNF6 C1R C1RL C1S C1orf56 C3 C4B C7orf25 C8A C9 CA11 CA12 CA14 CA2 CA4 CA6 CAB39 CAB39L CABYR CACNA2D1 CACNG6 CACYBP CALM1 CALR CALU CAMK2D CAMK2G CAMP CAND1 CANT1 CANX CAP1 CAPG CAPN1 CAPN2 CAPNS1 CAPS CAPZA1 CAPZA2 CAPZB CARHSP1 CARS1 CASP3 CASP6 CBR1 CCDC112 CCDC126 CCDC134 CCDC6 CCDC80 CCN1 CCN3 CCN5 CCNY CCT2 CCT3 CCT4 CCT5 CCT6A CCT6B CCT7 CCT8 CD109 CD14 CD177 CD274 CD2AP CD38 CD44 CD59 CD63 CD74 CD81 CD82 CD84 CD9 CD99 CDC34 CDC37 CDC42 CDC50A CDH1 CDH22 CELSR2 CERT1 CES5A CFAP20 CFB CFI CFL1 CHGB CHID1 CHMP4B CHORDC1 CHPF CHPF2 CHST11 CHST12 CHST14 CHSY1 CIAO2A CIB1 CILP2 CKAP4 CKAP5 CKB CLASP2 CLASRP CLEC11A CLHC1 CLIC1 CLIC4 CLN5 CLPSL2 CLSTN1 CLSTN3 CLTA CLTC CLU CMPK1 CNBP CNDP2 CNNM3 CNP CNPY2 CNPY3 CNTN3 CNTNAP2 COASY COCH COL11A2 COL18A1 COL4A1 COL4A2 COL4A5 COL4A6 COL6A1 COL6A2 COL8A1 COL9A1 COL9A2 COLEC12 COMP COMT COPA COPB1 COPB2 COPE COPG1 COPG2 COPS2 COPS3 COPS4 COPS6 COPS8 COPZ1 CORO1B CP CPAMD8 CPB1 CPB2 CPD CPE CPM CPNE1 CPNE3 CPPED1 CPQ CPVL CPXM1 CPXM2 CPZ CRABP2 CRBN CRIM1 CRIP2 CRISP1 CRISP3 CRISPLD1 CRISPLD2 CRKL CRTAC1 CRTAP CRYAB CRYL1 CRYM CRYZ CSE1L CSF1 CSNK2A1 CSNK2A2 CSNK2B CSRP1 CST3 CST4 CST6 CSTB CTBS CTH CTNNA1 CTNNB1 CTPS1 CTPS2 CTSA CTSB CTSC CTSD CTSF CTSH CTSL CTSO CTSS CTSZ CTTN CUL2 CUL3 CUL4A CUL5 CUTA CUTC CXADR CXCL12 CXCL13 CXCL6 CYB5A CYB5R1 CYB5R2 CYB5R3 CYFIP1 CYRIB CYTH3 CZIB DAG1 DARS1 DAZAP1 DBNL DCAF7 DCN DCPH1 DCTN1 DCTN2 DCTN4 DCTN6 DCXR DDAH1 DDAH2 DDB1 DDOST DDRGK1 DDT DDX1 DDX23 DDX39A DDX3X DDX5 DDX6 DECR1 DEFA1 DEFB105A DEFB118 DEFB127 DEFB129 DEFB131A DEFB132 DERA DHFR2 DHX9 DIABLO DIP2A DIP2B DIPK2A DIRAS2 DKK3 DMBT1 DNAJA1 DNAJA2 DNAJA4 DNAJB1 DNAJB11 DNAJB9 DNAJC10 DNAJC3 DNASE1L3 DNASE2 DNM1L DNM2 DNPEP DOP1B DPEP3 DPP3 DPP4 DPP7 DPYSL2 DRAP1 DRG2 DSTN DUSP3 DYNC1H1 DYNC1I2 DYNC1LI1 DYNC1LI2 DYNLL1 DYNLL2 DYNLRB1 DYNLT1 DYNLT3 ECHDC1 ECM1 ECPAS EDA EDDM3A EDDM3B EEF1A1 EEF1A2 EEF1B2 EEF1D EEF1E1 EEF1G EEF2 EFEMP1 EFEMP2 EFNA1 EGF EHD1 EHD4 EIF1 EIF1AX EIF2B2 EIF2B5 EIF2S1 EIF2S2 EIF2S3 EIF3A EIF3B EIF3CL EIF3D EIF3E EIF3F EIF3G EIF3I EIF3J EIF3K EIF3L EIF3M EIF4A1 EIF4A2 EIF4E EIF4G1 EIF4G2 EIF5 EIF5A EIF5B EIF6 EIPR1 ELMO3 ELOB ELOC ELP3 ELSPBP1 EMC10 EMC7 EMILIN3 EML2 ENG ENO1 ENO2 ENOPH1 ENOSF1 ENPP3 ENPP4 ENPP5 ENTPD5 ENTPD6 EPDR1 EPHX2 EPRS1 EPS8L2 ERAP1 ERI3 ERLEC1 ERO1A ERP29 ERP44 ERV3-1 ESD ETF1 EWSR1 EXTL2 EZR F11R F2 F9 FABP5 FAF1 FAH FAM114A2 FAM171A1 FAM177A1 FAM20C FAM3B FAM3C FAM3D FARSA FARSB FASN FAT2 FAU FBLN1 FBLN2 FBLN5 FBLN7 FBP1 FBP2 FBXO2 FCGBP FCGRT FCHO2 FCRLB FDPS FGF19 FH FHL1 FICD FKBP11 FKBP15 FKBP4 FKBP5 FLG FLNB FMOD FN1 FNBP1L FNTA FOLH1 FREM1 FREM2 FST FSTL1 FTH1 FTL FUCA1 FUCA2 FURIN FUS FUT3 FUT6 FUT8 FXR1 G0S2 G6PD GAA GALC GALK1 GALK2 GALM GALNS GALNT12 GALNT18 GALNT2 GALNT4 GALNT6 GAMT GANAB GAPDH GAPDHS GART GAS1 GAS6 GASK1B GATD1 GBA1 GBE1 GC GCA GCLM GCN1 GCNT1 GCNT2 GDF11 GDF15 GDI1 GDI2 GET3 GFPT1 GFRA2 GFUS GGCT GGH GGPS1 GGT1 GINM1 GLA GLB1 GLB1L GLCE GLG1 GLIPR2 GLO1 GLOD4 GLRX GLRX3 GLT8D1 GLUL GMDS GMFB GMPPA GMPPB GMPR GMPR2 GNAO1 GNB1 GNB2 GNE GNG12 GNL1 GNMT GNPDA1 GNPNAT1 GNPTG GNS GORASP2 GOT1 GP2 GPC1 GPC3 GPC4 GPC6 GPD1L GPHN GPI GPRC5B GPRC5C GPS1 GPX1 GPX3 GPX4 GRB2 GREM1 GREM2 GRHPR GRN GRSF1 GSKIP GSN GSPT1 GSPT2 GSR GSTK1 GSTM1 GSTM2 GSTM3 GSTM4 GSTO1 GSTP1 GSTT1 GSTT2 GSTZ1 GTPBP1 GUSB GXYLT1 GYG1 GYS1 H1-6 H1-7 H2AB2 H2AC4 H2AX H2AZ1 H2BC1 H2BC12 H3C1 H4C1 H6PD HABP2 HAGH HARS1 HBA1 HBB HBD HBS1L HDAC6 HDDC2 HDHD2 HDLBP HEBP2 HERC4 HEXA HEXB HGD HGS HHIPL2 HINT1 HK1 HLA-B HLA-C HMGB2 HMGCS1 HNMT HNRNPA3 HNRNPC HNRNPF HNRNPH1 HNRNPK HNRNPL HPN HPRT1 HPX HRG HS3ST1 HS3ST5 HS6ST1 HSD17B4 HSP90AA1 HSP90AB1 HSP90B1 HSPA13 HSPA1A HSPA1L HSPA2 HSPA4 HSPA4L HSPA5 HSPA8 HSPA9 HSPB1 HSPBP1 HSPG2 HSPH1 HTRA1 HTRA4 HUWE1 HYAL2 HYI HYOU1 IAH1 IARS1 ICE1 IDE IDH1 IDI1 IDS IDUA IFI30 IFITM1 IFT25 IFT27 IGBP1 IGF2R IGFALS IGFBP2 IGFBP3 IGFBP4 IGFBP5 IGFBP7 IGL IGLL5 IL18R1 IL1RAP IL20 IL33R IL34 IL4I1 IL6ST ILF3 IMPA1 IMPDH2 INHBB INPP1 IPO4 IPO5 IPO7 IPO9 IQGAP1 IQGAP2 IRF6 ISLR ISOC1 IST1 ISYNA1 ITFG1 ITIH2 ITIH4 ITIH5 ITLN1 ITM2B ITPA IZUMO4 JMJD8 KARS1 KCNQ1 KCP KCTD14 KIAA0319L KIAA1549 KIF13B KIF5B KIF5C KLC1 KLC4 KLHL10 KLK11 KLK2 KLK3 KNG1 KPNA1 KPNA2 KPNA4 KPNA6 KPNB1 KRAS KREMEN1 KRT1 KRT10 KRT14 KRT18 KRT19 KRT2 KRT5 KRT6A KRT7 KRT8 KRT9 KTN1 LAMA3 LAMA5 LAMB2 LAMC1 LAMP1 LAMP2 LAMTOR2 LAMTOR3 LAMTOR5 LAP3 LARGE1 LARGE2 LARS1 LBP LCN15 LCN2 LCP1 LDHA LDHB LDHC LDLR LEFTY1 LELP1 LFNG LGALS1 LGALS3 LGALS3BP LGI2 LGMN LIMS1 LIPA LIPG LIPH LIPI LMAN1 LMAN2 LMLN LPCAT2 LPL LPP LRG1 LRP1 LRP11 LRRC26 LRRC37A2 LRRC37B LRRC47 LRRC57 LSAMP LSM2 LSM5 LSR LTA4H LTBP3 LTBP4 LTF LXN LY6L LYN LYPD6B LYPLA1 LYPLA2 LYZ LYZL4 LYZL6 LZTFL1 MAMDC2 MAN1A1 MAN1A2 MAN1B1 MAN2A1 MAN2A2 MAN2B1 MAN2B2 MAN2C1 MANBA MANF MAP2K1 MAP2K2 MAPK1 MAPRE1 MAT1A MAT2A MAT2B MATN2 MATN3 MATN4 MBTPS1 MCFD2 MCTS1 MDH1 MDH2 MDK MEAK7 MEMO1 MESD METAP1 METAP2 METRN METRNL METTL9 MFAP4 MFGE8 MGAM MGAT1 MGAT2 MGAT4A MIA3 MIF MINDY3 MINPP1 MLEC MLPH MME MMP14 MMP15 MMP2 MMP7 MMRN2 MOB1B MOGS MON2 MOV10 MPI MPO MPST MRI1 MSLN MSMB MTAP MTHFD1 MTPN MTURN MUC20 MUC6 MVD MVK MVP MXRA5 MYCBP MYDGF MYEF2 MYG1 MYH10 MYH14 MYH9 MYL12B MYL6 MYO18A MYO1E MYO5B MYO6 MYOF NAA50 NAAA NACA NAGA NAGK NAGLU NAMPT NANS NAP1L1 NAP1L4 NAPA NAPG NARS1 NAT1 NAXD NAXE NBL1 NCKAP1 NCLN NDNF NDRG1 NDRG2 NDRG3 NDST1 NECTIN2 NEDD4L NEFH NELL1 NEMF NEO1 NEU1 NHERF1 NHLRC2 NIBAN1 NIBAN2 NID1 NID2 NIF3L1 NIT1 NIT2 NME1 NME3 NMT1 NOL3 NOMO2 NOP56 NPC2 NPDC1 NPEPPS NPM1 NPNT NPR3 NPTX2 NRBP1 NRCAM NRDC NRP1 NRXN1 NRXN3 NSF NSFL1C NT5C2 NTN4 NUCB1 NUCB2 NUDC NUDT2 NUDT5 NUDT9 NUTF2 OAF OCRL ODF2 OGFOD3 OLA1 OLFML3 OPLAH ORM2 OS9 OSBP OSBPL9 OSTF1 OTUB1 OTUB2 OVCH2 OXR1 OXSR1 P3H1 P3H4 P4HB PA2G4 PABPC1 PABPC4 PACSIN2 PAEP PAFAH1B1 PAFAH1B2 PAFAH1B3 PAICS PAIP1 PAK2 PAM PAPPA PAPPA2 PARK7 PARP4 PATE1 PATE2 PATE4 PBDC1 PBXIP1 PCBD1 PCBD2 PCBP1 PCBP2 PCDH1 PCDH7 PCDHGB5 PCDHGB6 PCDHGB7 PCMT1 PCNA PCOLCE PCSK1N PCSK5 PCYOX1 PCYT2 PDCD10 PDCD4 PDCD6 PDCD6IP PDF PDGFA PDGFC PDGFD PDGFRL PDIA3 PDIA4 PDIA5 PDIA6 PDLIM1 PDLIM5 PDXK PEA15 PEBP1 PEBP4 PEPD PFAS PFDN1 PFDN2 PFKL PFKM PFKP PFN1 PFN2 PGAM1 PGAP6 PGC PGD PGK1 PGK2 PGLS PGLYRP2 PGM1 PGM3 PGP PGRMC1 PGRMC2 PHB2 PHGDH PHPT1 PI15 PICK1 PIGR PIP PIP4K2B PIP4K2C PITHD1 PITPNA PKM PLA1A PLA2G15 PLA2G2A PLA2G3 PLA2G4A PLA2G7 PLAA PLAT PLBD1 PLBD2 PLD3 PLG PLOD1 PLOD2 PLOD3 PLPBP PLS3 PLTP PLXDC2 PLXNB2 PM20D2 PMM2 PMVK PNPO PODXL POFUT2 POGLUT1 POMGNT1 PON1 PON2 PON3 PPA1 PPCS PPIA PPIB PPIC PPM1A PPM1H PPM1L PPME1 PPP1CA PPP1CB PPP1CC PPP1R11 PPP1R7 PPP2CA PPP2CB PPP2R1A PPP2R5D PPP2R5E PPP3CA PPP3R1 PPP6C PPP6R1 PPP6R3 PPT1 PPT2 PRADC1 PRCP PRDX1 PRDX2 PRDX4 PRDX5 PRDX6 PRELP PREP PRKAA1 PRKACA PRKAR1A PRKAR2A PRKCD PRKCSH PRKDC PRLR PRM2 PRMT5 PROC PROM1 PROS1 PRPS1 PRPS2 PRPSAP1 PRPSAP2 PRSS1 PRSS22 PRSS23 PRSS8 PSAP PSAT1 PSCA PSMA1 PSMA3 PSMA4 PSMA5 PSMA6 PSMA7 PSMB1 PSMB3 PSMB4 PSMB5 PSMB6 PSMB8 PSMC1 PSMC2 PSMC3 PSMC4 PSMC5 PSMC6 PSMD1 PSMD10 PSMD11 PSMD12 PSMD13 PSMD14 PSMD2 PSMD3 PSMD4 PSMD5 PSMD6 PSMD7 PSMD8 PSMD9 PSME1 PSME2 PSME4 PSMF1 PSMG1 PSMG3 PTGDS PTGES3 PTGR1 PTGR2 PTGS2 PTN PTPA PTPN6 PTPRD PTPRF PTPRK PTPRM PTPRS PTTG1IP PURA PVR PXDN PXYLP1 PYCR3 PYGB PYGL PYGM QPCT QPCTL QPRT QSOX1 RAB10 RAB11B RAB11FIP2 RAB13 RAB14 RAB18 RAB1A RAB1B RAB23 RAB27A RAB27B RAB2A RAB2B RAB3A RAB3B RAB3D RAB4A RAB4B RAB5A RAB5B RAB5C RAB6A RAB7A RAB8A RABGGTA RABGGTB RABL6 RAC1 RACK1 RAE1 RALB RALBP1 RAN RANBP1 RAP1A RAP1GDS1 RARRES1 RARRES2 RARS1 RBBP7 RBBP9 RBP1 RCN1 RCN2 RDX REG3G RELA REPS2 RFNG RHOA RHOC RHOG RIC8A RIPK1 RLN1 RMDN3 RNASE1 RNASE13 RNASE4 RNASE6 RNASE7 RNASET2 RNF14 RNH1 RNPEP RO60 ROPN1B RP2 RPE RPL10 RPL10A RPL11 RPL12 RPL13 RPL14 RPL15 RPL17 RPL18 RPL18A RPL19 RPL21 RPL22 RPL23 RPL23A RPL26 RPL27 RPL27A RPL29 RPL3 RPL30 RPL31 RPL32 RPL35 RPL35A RPL4 RPL5 RPL6 RPL7 RPL7A RPL8 RPL9 RPLP0 RPLP1 RPLP2 RPN1 RPN2 RPS10 RPS11 RPS12 RPS13 RPS14 RPS15 RPS15A RPS16 RPS17 RPS18 RPS2 RPS20 RPS21 RPS23 RPS24 RPS25 RPS27 RPS27L RPS28 RPS29 RPS3 RPS3A RPS4X RPS4Y1 RPS5 RPS6 RPS6KA3 RPS7 RPS8 RPS9 RPSA RRAS RRBP1 RSPH6A RTCB RTN4RL1 RUVBL1 RUVBL2 S100A10 S100A11 S100A13 S100A7 S100A8 S100A9 SAR1B SBSPON SCFD1 SCGB1D2 SCGB2A1 SCPEP1 SCRN1 SCRN2 SCUBE2 SDC1 SDC2 SDC4 SDCBP SDF2L1 SDF4 SEC13 SEC22B SEC23B SEC24C SEC24D SEC31A SELENBP1 SELENOF SELENOM SELENON SELENOP SEMA3B SEMA3C SEMA3E SEMA3F SEMA7A SEMG1 SEMG2 SENP8 SEPTIN2 SEPTIN7 SEPTIN9 SERPINA1 SERPINA3 SERPINA4 SERPINA5 SERPINA6 SERPINB1 SERPINB5 SERPINB6 SERPINC1 SERPINF2 SERPING1 SERPINI1 SETD3 SETD7 SETSIP SEZ6L2 SFN SFPQ SFRP1 SFRP2 SFRP5 SGSH SH3GL1 SH3GLB1 SHMT1 SIAE SIL1 SKIC8 SKP1 SLC13A2 SLC15A2 SLC26A3 SLC39A10 SLC3A2 SLC44A2 SLC44A4 SLIT1 SLIT2 SLIT3 SLK SLPI SMG6 SMOC1 SMOC2 SMPD1 SMPDL3A SMPDL3B SMS SND1 SNED1 SNRPD3 SNRPE SNX1 SNX18 SNX2 SNX5 SNX9 SOD1 SOD3 SORD SORL1 SORT1 SOSTDC1 SPA17 SPACA1 SPACA3 SPACA9 SPAG11B SPAG4 SPARC SPARCL1 SPATA18 SPATS2L SPCS3 SPESP1 SPINK13 SPINK2 SPINT1 SPINT2 SPINT3 SPOCK1 SPOCK2 SPOCK3 SPON2 SPR SPRING1 SPTAN1 SPTBN1 SRGN SRM SRP14 SRP9 SRPK1 SRPK2 SRPRA SRSF1 SRSF3 SSBP1 SSNA1 SSR4 ST13 ST14 ST3GAL1 ST3GAL2 ST6GAL1 ST6GALNAC4 ST6GALNAC6 STAM STARD10 STAT1 STAT3 STAU1 STEAP4 STIM1 STIP1 STK11 STK24 STK39 STRADA STRAP STXBP2 SUCO SUGT1 SULT1A1 SULT2B1 SUMF2 SUMO3 SUN2 SUOX SYNCRIP SYT7 SYTL1 SYTL4 TAGLN2 TALDO1 TAOK3 TAPBP TARS1 TBC1D15 TBC1D17 TBC1D4 TBCB TBCD TC2N TCN2 TCP1 TEX101 TEX264 TFF1 TFF3 TFG TFPI2 TGFB1 TGFBR3 TGM2 THBS1 THBS2 THBS3 THBS4 THOP1 THSD4 THTPA THUMPD3 TIMP1 TIMP2 TIMP3 TINAGL1 TIPRL TJP1 TJP2 TKFC TKT TKTL1 TKTL2 TLL2 TLN1 TLR2 TM9SF2 TMED10 TMED2 TMED3 TMED4 TMED5 TMED7 TMEFF2 TMEM132A TMEM59 TMOD3 TMPRSS12 TMPRSS2 TMPRSS4 TMX3 TNFSF10 TNFSF13 TNPO2 TOLLIP TOM1 TOM1L2 TOMM34 TOR1A TOR1AIP1 TOR1AIP2 TOR1B TOR2A TOR4A TPD52 TPI1 TPM4 TPMT TPP1 TPP2 TPST2 TPT1 TRAPPC4 TRIM25 TSG101 TSLIG1 TSLIG3A TSN TSPAN1 TSPAN9 TSTD1 TTC13 TTC17 TTC38 TTLL12 TTR TUBA1C TUBA3C TUBA4A TUBB2A TUBB4B TUFM TWF1 TWF2 TWSG1 TXN TXNDC15 TXNDC16 TXNDC17 TXNDC5 TXNL1 TXNRD1 TYMP U2AF2 UAP1 UBA1 UBA3 UBA5 UBA6 UBA7 UBB UBE2D3 UBE2H UBE2K UBE2L3 UBE2M UBE2N UBE2O UBE2R2 UBE2V1 UBE2Z UBR4 UCHL3 UFC1 UFD1 UFL1 UFM1 UGDH UGGT1 UGGT2 UGP2 UMPS UNC45A UPF1 UROD USO1 USP14 USP4 USP47 USP5 USP7 UTS2 UXS1 VAPB VARS1 VAT1 VCP VEGFA VEGFB VLDLR VMO1 VPS25 VPS26A VPS28 VPS29 VPS35 VPS36 VPS37B VPS4A VPS4B VSIG10L VSTM2L VTA1 VTN VWA1 WARS1 WASHC3 WASHC5 WDR1 WDR77 WFDC12 WFDC2 WFDC8 WFDC9 WIF1 WNK4 WNT5A XPNPEP1 XPO1 XPO7 XRCC1 XRCC5 XYLT1 XYLT2 YARS1 YBX1 YWHAB YWHAE YWHAG YWHAH YWHAQ YWHAZ ZG16B ZNF185 ZNF428 ZNRD2 ZPBP ZPBP2

Column: 41467_2025_63075_MOESM12_ESM.xlsx-G_EVGpro_EV_GPEP_dDIA-Genes
Genes (507): A4GALT ABHD14A ACE ACE2 ACP2 ACP3 ACTG1 ADAM17 ADAM28 ADAM7 ADAM9 ADAMTS17 ADAMTSL2 ADGRG1 ADGRG2 ADGRG6 AEBP1 AGPAT1 AGRN AHSG ANGPT1 ANGPTL4 ANO6 ANPEP ANTXR1 AOC1 APCS APLP2 APMAP APOB APOD APOH APOM APP ARSG ARSK ASAH1 ASPH ASTN1 ATP1B1 ATP1B3 ATP6AP1 ATRN AZGP1 B4GALT4 B4GALT5 B4GAT1 BCAM BCAN BGN BMP1 BPIFB1 BPNT2 BSG BSPH1 BST2 BTD C1GALT1C1 C1QTNF1 C1R C1RL C1S C2 C4A CACNA2D1 CADM1 CALU CAMK2D CANT1 CCDC80 CCN3 CD109 CD177 CD36 CD38 CD44 CD46 CD58 CD59 CD63 CD74 CD82 CDCP1 CDHR1 CES5A CFH CFI CGA CHGB CHST11 CHST12 CHST13 CHST14 CILP2 CLIC1 CLN5 CLSTN3 CLU CLUL1 CNTN3 CNTN6 COL18A1 COL6A1 COL6A2 COL9A1 COLEC12 COMP CP CPAMD8 CPB2 CPE CPM CPO CPQ CPVL CPXM2 CPZ CREG1 CRISP1 CRLF1 CRTAP CTBS CTSA CTSB CTSC CTSD CTSF CTSH CTSL CTSO CTSV CTSZ CUBN CXADR CYB5R3 DAG1 DCN DEFB104A DEFB129 DEFB132 DGCR2 DKK3 DNASE2 DPEP1 DPP4 DPP7 DSC2 ECM1 EFEMP2 EGF ELSPBP1 ENPP3 ENPP5 ENTPD3 ENTPD5 ERO1A ERO1B EVA1C EXTL2 F11 F2 F5 FAM3B FAM3D FAT1 FAT2 FBLN1 FBLN2 FBLN7 FCGBP FCGRT FCRLB FGFR3 FGL2 FMOD FN1 FOLH1 FOLR1 FREM1 FST FSTL1 FSTL4 FUCA1 FUCA2 FUT2 FUT6 GAA GALC GAS1 GAS6 GBA1 GCNT1 GCNT2 GDF11 GDF15 GDPD2 GFRA2 GGT1 GLA GLB1 GLB1L GLG1 GLMP GLT8D1 GNPTG GNS GOLM1 GPC1 GPC3 GRN GUSB H6PD HEXB HHIPL2 HLA-C HPX HRG HS3ST1 HS6ST1 HSP90AB1 HSP90B1 HSPA13 HSPG2 HYOU1 IDS IDUA IFNAR1 IFNAR2 IGF2R IGFBP3 IL17RA IL18R1 IL33R IL36R IL4I1 IL6ST IQGAP2 ITFG1 ITGAV ITGB1 ITIH2 ITIH4 ITIH5 ITLN1 JCHAIN KCP KL KLK11 KLK2 KLKB1 KNG1 LAMA1 LAMA2 LAMA3 LAMA5 LAMB1 LAMB2 LAMC1 LAMC2 LAMP1 LAMP2 LARGE1 LCN2 LDLR LEFTY2 LFNG LGALS3BP LGI2 LGMN LIFR LIPA LIPG LOXL4 LPL LRG1 LRP1 LRP2 LSAMP LTBP1 LTBP3 LTF LUM MAMDC2 MAN2A1 MAN2A2 MAN2B1 MAN2B2 MANBA MATN2 MATN4 MBTPS1 MFAP4 MFGE8 MGAM MIA3 MINPP1 MME MMRN2 MPO MPZL1 MPZL2 MSLN MUC5B MUC6 MXRA5 NAGA NAGLU NAXD NBL1 NCR3LG1 NCSTN NDST2 NELL1 NEO1 NEU1 NID2 NOMO3 NOP56 NPC2 NPTX2 NRCAM NRP1 NRXN1 NRXN3 NTN3 NTN4 NXPE3 OLFM4 OLFML2B OLFML3 OPCML ORM1 OS9 P3H1 P4HTM PAEP PBXIP1 PCDH7 PCDHGB4 PCDHGC3 PCSK5 PDGFC PDGFRL PGAP6 PHB2 PIGR PIP PLA1A PLA2G15 PLA2G3 PLAT PLBD1 PLBD2 PLG PLOD1 PLOD2 PLOD3 PLTP PLXNB2 PODXL PON1 PON2 PON3 PPIB PPIC PPT1 PRCP PRELP PRKCSH PRNP PROM1 PROM2 PRSS22 PRSS23 PRSS35 PRSS8 PSAP PSMA3 PTGDS PTGS2 PTPRD PTPRF PTPRJ PTPRK PTPRM PTPRS PVR PXYLP1 QPCT QSOX1 RAB2A RAB3B RAB4B RAET1G RARRES1 RFNG RNASE1 RNASET2 RTN4RL1 SBSPON SCARB2 SCGB2A1 SCPEP1 SCUBE2 SELENOP SEMA3C SEMA3F SEMA4B SEMG2 SERPINA1 SERPINA3 SERPINA4 SERPINA5 SERPINC1 SERPING1 SERPINI1 SEZ6L2 SIAE SIL1 SLC15A2 SLC26A2 SLC28A3 SLC39A6 SLC3A2 SLC44A2 SLC44A4 SLC5A1 SLC6A14 SLIT2 SLIT3 SLITRK2 SMPD1 SMPDL3A SMPDL3B SNED1 SOD3 SORL1 SORT1 SPACA1 SPARCL1 SPINT2 SPOCK2 SPRING1 SRPRA ST14 ST3GAL1 ST3GAL2 STT3A SUCO SUMF2 SUN2 SYPL1 TFPI2 TGFB1 TGFBR2 TGFBR3 THBS1 THBS2 THBS3 THBS4 THSD4 TIMP1 TLL2 TLR2 TM2D3 TM9SF3 TMED4 TMEFF2 TMEM59 TMEM63A TMEM87A TMPRSS2 TNFSF13 TOR1A TOR1AIP2 TOR1B TOR2A TPP1 TPST2 TSPAN1 TSPAN13 TSPAN3 TSPAN6 TSPAN8 TSPAN9 TTC17 TUBA3C TWSG1 TXNDC16 UBA1 UGGT2 UMOD UNC5C USO1 VCP VEGFA VSIG10L VTCN1 VTN VWA1 VWF WFDC13 WFDC2 WFDC9 WNT5A XYLT1 ZPBP
